Paper: PMC8762279
Source: Rummagene, which extracts columns of genes from supplementary tables. Genes are given as human symbols even where the study used another organism, and not in the table's order.

Column: Table3.XLS-dfmakers_ductal_cell_logFC_5-Supplementary_Table_3_Differentially_Expressed_Genes
Caption: Click here for additional data file
Genes (869): ABHD17C, ABHD2, ABRACL, ACAA1, ACAA2, ACADVL, ACAT1, ACSS1, ADAM28, ADAM9, ADGRG1, ADIRF, ADM, ADRA2A, AFDN, AGR2, AGR3, AHCYL1, AHNAK, AHNAK2, AHR, AKAP7, AKR1B10, AKR1C3, AKR7A3, ALDH1A1, ALDH3A2, ALDOA, ALKAL2, AMBP, AMN, AMOTL2, AMY2A, AMY2B, ANAPC16, ANGPTL1, ANGPTL4, ANKRD36C, ANXA1, ANXA10, ANXA3, ANXA4, ANXA9, AOC1, APOC1, APOE, APOH, APOL1, APP, AQP1, AQP5, ARF1, ARHGAP24, ARHGAP29, ARHGDIB, ARHGEF40, ARL14, ARPC1B, ARSL, ASPH, ASS1, ATF3, ATF7IP2, ATP1A1, ATP1B1, ATP1B3, ATP5F1A, ATP5F1D, ATP5MC2, ATP5PF, AZGP1, B2M, BACE2, BAIAP2L1, BBLN, BCAM, BCAS1, BCL2L15, BCL7A, BEX1, BEX2, BEX3, BEX4, BHLHE40, BICC1, BIK, BIRC3, BRI3, BST2, BTG1, C12orf75, C19orf33, C3, C6, C6orf62, CA2, CA4, CA9, CADM1, CADPS, CALD1, CAMK2N1, CAPG, CAPN2, CAPN5, CAPN8, CAPZA1, CAST, CAT, CAV2, CAVIN3, CBX5, CBX6, CCDC198, CCDC9B, CCL2, CCL20, CCL28, CCL5, CCN1, CCN2, CCND1, CD151, CD52, CD55, CD59, CD68, CD74, CD81, CD82, CD99, CDA, CDC42EP5, CDCP1, CDK2AP2, CDKN2A, CDO1, CEACAM1, CEACAM5, CEACAM6, CEL, CELA2A, CELA3A, CELA3B, CES2, CFAP221, CFB, CFH, CFL1, CFTR, CHST9, CIB1, CIRBP, CITED4, CKLF, CKS2, CLDN10, CLDN18, CLDN23, CLDN3, CLDN4, CLIC1, CLIC3, CLPS, CLTB, CLU, CNKSR3, CNN3, COL17A1, COL18A1, COL1A1, COL1A2, COL27A1, COL3A1, COMMD6, COMTD1, COTL1, COX20, COX6B1, COX7A2L, COX7C, COXFA4, COXFA4L2, COXFA4L3, CP, CPA1, CPA2, CPB1, CPE, CPEB4, CRABP2, CRACR2B, CREB3L1, CRIP1, CRYAB, CSRP2, CST3, CST6, CSTA, CSTB, CTNND2, CTRB1, CTRB2, CTRC, CTSA, CTSB, CTSC, CTSD, CTSE, CTSF, CTSL, CTSS, CTTN, CTTNBP2, CXCL1, CXCL16, CXCL17, CXCL5, CXCR4, CYB5A, CYBA, CYP3A5, CYS1, CYSTM1, DAB2, DAPL1, DCDC2, DCTN3, DDIT4, DDX17, DECR1, DEFB1, DHRS7, DLK1, DMBT1, DNAJA1, DNAJB1, DPP7, DSTN, DUOX2, DUOXA2, DUSP1, DUSP23, DUSP4, DZIP1, EBPL, ECHDC2, ECM1, EEF1A1, EFHD2, EGLN3, EGR1, EID1, EIF3L, EIF4EBP1, ELF3, EMP1, EMP2, EMP3, ENC1, ENO1, EPCIP, EPHB6, EPHX1, EPS8, EPS8L3, EPSTI1, ERBB3, ERICH5, ERO1A, ERP27, ESD, ESRRG, EZR, F3, FAIM, FAM133B, FAM171A1, FAM3B, FAM3C, FAM3D, FBXO2, FBXO21, FGFR2, FGFR3, FGGY, FHL2, FILIP1L, FLRT2, FN1, FOS, FOSB, FOXA2, FOXQ1, FRAS1, FRMD4A, FSTL3, FTH1, FTL, FUT2, FXYD2, FXYD3, FXYD5, FXYD6-FXYD2, G0S2, GABARAP, GABARAPL2, GABRP, GADD45B, GALE, GAMT, GAPDH, GAS6, GATM, GBP2, GCNT3, GFPT1, GFUS, GINM1, GLIS3, GLRX, GLUL, GMNN, GMPR, GNG11, GOLM1, GP2, GPRC5A, GPX1, GPX2, GPX4, GRAMD1A, GRB14, GRN, GSN, GSTM3, GSTM4, GSTO1, GTF2H5, GTF2I, GUCY1A1, GUCY1A2, GUK1, GULP1, GYPC, H1-0, H1-2, H2BC12, H4C3, HADHB, HEBP1, HEG1, HES1, HES4, HEXB, HHEX, HINT2, HLA-A, HLA-B, HLA-C, HLA-DMA, HLA-DPA1, HLA-DQB1, HLA-DRA, HLA-DRB1, HLA-DRB5, HLA-E, HLA-F, HMGA1, HMGN1, HMGN2, HMGN3, HNF1B, HNRNPA1, HOGA1, HOMER2, HOXB7, HPGD, HS3ST1, HSP90AA1, HSPA1A, HSPA1B, HSPB8, HSPH1, HTATIP2, ID2, ID4, IDH2, IDS, IER2, IFI16, IFI27, IFI44, IFI44L, IFI6, IFITM1, IFITM3, IFT172, IGFBP2, IGFBP3, IGFBP4, IGFBP7, IGLL5, IL18, IL1R1, IL20RA, IL2RG, IL32, INF2, INS, ISG15, ISG20, ISYNA1, ITGA2, ITGA3, ITGA6, ITGB1, ITGB4, ITGB6, ITM2B, ITPRID2, JADE1, JCAD, JPT1, JUN, JUP, KCNJ15, KCNJ16, KCNK1, KCNN4, KDELR2, KIF12, KIFC3, KLF10, KLF2, KLF4, KLF5, KLF6, KLK10, KLK11, KLK6, KLK7, KRT13, KRT16, KRT17, KRT19, KRT23, KRT7, KRTCAP3, LAMA3, LAMB3, LAMC2, LAPTM4A, LARP6, LATS2, LCN2, LDHA, LDLR, LEFTY1, LGALS1, LGALS3, LGALS3BP, LGALS4, LGALS9, LIMA1, LIPH, LMBRD1, LMO4, LMO7, LPCAT4, LSM3, LSR, LTB, LUM, LURAP1L, LY6D, LY6E, LYZ, MACROD2, MAGED2, MAGEH1, MAGI1, MAL2, MALL, MAOA, MAP3K21, MARCKSL1, MCL1, MDK, MECOM, MEIS1, MET, METRN, MGLL, MGP, MGST1, MIA, MISP, MLPH, MMP1, MMP24OS, MMP7, MORN2, MPC2, MPP1, MRPL18, MRPS28, MSLN, MT1E, MT1F, MTMR11, MTSS1, MUC1, MUC13, MUC15, MUC5AC, MUC5B, MUC6, MUCL3, MVP, MX1, MXD1, MXRA7, MYADM, MYH14, MYL6B, NAPRT, NBPF10, NBPF15, NDRG1, NDRG2, NDUFAF8, NDUFB1, NET1, NEURL1, NFIA, NFIB, NFIC, NFKBIA, NHERF2, NMU, NNMT, NOP10, NOTCH2, NPC2, NPDC1, NPY1R, NQO1, NR5A2, NRP1, NTRK2, NTS, NUAK2, NUDT4, NUPR1, OAS1, OCIAD2, OLFM4, ONECUT2, OSBPL9, P4HB, PBX1, PBX3, PCBP2, PCDH17, PDCD4, PDE3A, PDE4C, PDE5A, PDE8B, PDGFD, PDIA3, PDIA4, PDLIM3, PDLIM4, PDLIM7, PDZK1IP1, PEBP1, PEG10, PFDN2, PGC, PHGDH, PHGR1, PHLDA1, PHLDA2, PHLDB1, PI3, PIGR, PKHD1, PKM, PKP3, PLA2G10, PLA2G1B, PLAAT3, PLAAT4, PLAC8, PLAT, PLAUR, PLBD1, PLCXD2, PLD1, PLEC, PLP2, PLPP2, PLS1, PNISR, PNKD, PNLIP, PNLIPRP1, PNRC1, POLD4, PPP1R14B, PPP1R1B, PPY, PRAP1, PRDX2, PRDX3, PRKAR2B, PROX1, PRR15L, PRSS1, PSCA, PSMB8, PSMB9, PSME2, PTMA, PTP4A1, PTP4A2, PTTG1, PTTG1IP, PYGB, RAB11FIP1, RAB3IP, RAB5IF, RAC1, RAMP1, RARRES1, RASSF4, RASSF6, RBP1, RBP4, RCAN1, REG1A, REG3A, REG4, RGCC, RGS5, RHOBTB3, RHOC, RIC3, RIC8B, RIOK3, RNASE1, RNASET2, RPL15, RPL17, RPL21, RPL26, RPL28, RPL3, RPL5, RPL6, RPL7, RPL9, RPS10, RPS16, RPS2, RPS27A, RPS3A, RPS6, RPS7, RRAS, RTN4, S100A1, S100A11, S100A13, S100A14, S100A16, S100A2, S100A4, S100A6, S100A8, S100A9, S100P, SAA1, SAA2, SAMD9, SAT1, SAT2, SCD, SCD5, SCGB1D2, SCTR, SDC1, SDC2, SDCBP2, SDR16C5, SELENOP, SELENOS, SEM1, SEMA6A, SERINC2, SERPINA1, SERPINA4, SERPINA5, SERPINA6, SERPINB1, SERPING1, SEZ6L2, SFN, SFRP5, SFTA2, SGCE, SH3BGRL3, SH3KBP1, SH3YL1, SHISA5, SKAP2, SKIL, SKP1, SLC12A2, SLC16A3, SLC17A4, SLC25A3, SLC25A37, SLC2A1, SLC37A4, SLC39A4, SLC3A1, SLC40A1, SLC44A3, SLC44A4, SLC4A4, SLC6A8, SLPI, SMAGP, SMC3, SMDT1, SMIM22, SMIM24, SOAT1, SOD1, SOD3, SON, SORBS2, SORD, SOX6, SOX9, SPARC, SPCS3, SPHK1, SPINK1, SPINK4, SPINT2, SPP1, SPRR3, SQOR, SRCAP, SRD5A3, SRP14, SSR4, ST6GALNAC1, STEAP1, STK17A, SUCLG1, SULT1C2, SUPT5H, SYCN, SYNE1, SYNGR1, SYNGR2, SYT8, TAGLN, TAGLN2, TAPBP, TCEA3, TCEAL4, TCEAL9, TCN1, TCP1, TES, TFF1, TFF2, TFF3, TFPI, TFPI2, TGFBI, TGM2, TIMP1, TINAGL1, TKT, TM4SF18, TM4SF20, TM4SF4, TM4SF5, TM9SF3, TMBIM1, TMC5, TMEM167A, TMEM176A, TMEM176B, TMEM205, TMEM45B, TMEM54, TMEM59, TMEM92, TMEM98, TMPRSS4, TMSB10, TMT1A, TNFRSF12A, TNFRSF14, TNFSF10, TNNT1, TNS1, TOMM7, TPM1, TPM2, TPM3, TRAK1, TRIM29, TRIM54, TRIP11, TRPV6, TSC22D1, TSC22D3, TSPAN1, TSPAN3, TSPAN6, TSPAN8, TSPO, TTLL7, TTYH1, TUBA1A, TUBA1C, TUBB, TUBB4B, TUSC3, TXN, TYMP, UBB, UBD, UGT2A3, UGT2B15, UQCRB, VAMP2, VASP, VAV3, VDAC1, VEPH1, VILL, VIM, VNN1, VSIG2, VTCN1, VTN, WDR74, WFDC2, WNK2, WWC1, WWTR1, XAF1, YWHAZ, ZBED11, ZBTB16, ZBTB20, ZFP36, ZG16B, ZNF22

Column: DataSheet1.CSV--ID
Caption: Click here for additional data file
Genes (121): A2ML1, A4GNT, ACKR1, ADH1A, ADH1B, ADIPOQ, ALPP, ANXA8, ANXA8L1, AQP7, ATP1A2, BAAT, BTNL8, BTNL9, C14orf180, C16orf89, CASQ2, CCL14, CCL17, CCL19, CD300LG, CGB7, CHGA, CHRDL1, CHRDL2, CHRM1, CIDEA, CLDN2, CLEC10A, CLEC4F, CNTFR, COL9A1, COLGALT2, COX6B2, CP, CPA6, CXorf49B, CYP24A1, DDC, DKK1, DNASE1L3, EDN3, EPHA7, EREG, ERICH3, ESPN, FABP4, FAM25A, FCRL1, FDCSP, FLT3, FOSB, FXYD1, GBA3, GFRA1, GHRL, GPD1, GPR119, GPR87, HAPLN1, HMGA2, HMGCLL1, IL20RB, JCHAIN, KCNH6, KLHDC7B, KRT14, KRT16, KRT6A, LCN10, LDB3, LEMD1, LEP, LGI1, LGR5, LY6D, LYZ, MRAP, MUC21, MYO1A, MYO7B, MYOC, NOL4, NOX1, NPY, NRG3, NRXN1, OGN, OTC, PCSK1N, PHGR1, PI16, PLA2G2A, PLIN1, PLIN4, PPP1R1A, RFX6, RGS6, RXRG, S100A2, SACK1A, SCARA5, SCEL, SELE, SERPINB3, SERPINB4, SLC19A3, SLC38A11, SLC6A19, SLC7A10, SLC9A4, SSTR3, THRSP, TMEM132C, TMEM40, TNNI3, TNNT1, TRARG1, UPK2, VIT, XPNPEP2

Column: Table4.XLS-multiCox-Supplementary_Table_4_Multivariate_Cox_regression_results_of_PDAC_survival_related_genes
Caption: Click here for additional data file
Genes (10): DDIT4, EPS8, LY6D, MYADM, NBPF15, NPY1R, RBP4, SLC12A2, SPCS3, TNFSF10

Column: Table2.XLS-supplementary_table_2-Supplementary_table2_The_reference_gene_markers_of_different_celltype
Caption: Click here for additional data file
Genes (45): ACTA2, AIF1, AMBP, C11orf96, CD14, CD3D, CD3E, CD4, CD52, CD68, CD79A, CD79B, CD8A, CDH5, CELA3A, CFTR, CHGA, CHGB, CLDN5, CLPS, CPA1, CSRP2, CTRB1, CTRB2, DCN, ENG, FCGR1A, INS, KRT19, KRT7, LCN2, LUM, MMP7, MS4A1, PDGFRB, PLVAP, PRSS1, PRSS2, REG3A, RGCC, RGS5, SLPI, SOX9, TSPAN8, VWF
